Source: Rummagene, which extracts columns of genes from supplementary tables. Genes are given as human symbols even where the study used another organism, and not in the table's order.

Genes (5): ABO, ANGPT1, GPC3, PTGER1, VCAM1
Column: nihms-1678568.nxml--Gene
Caption: higher probability than GCN for 17,356 (96.99%) GDIs and SkipGNN for 11,418 (63.8%) GDIs. **Table 4**  Novel prediction of GDIs with the number of evidence from DisGenNet [29] supporting the interaction. GCN, SkipGNN and HOGCN are denoted by 1, 2 and 3 respectively1PTGER1ANGPT1ABOVCAM1GPC3

Paper: PMC8518029
